Gene lists read by software from the paper's tables and supplementary files (Rummagene). Names were converted to human gene symbols, whatever the organism studied; row order is not kept.

Genes (1457): RPS27A, WDR89, TRNP1, RHOA, COL14A1, PIEZO2, ANXA3, OSMR, SPHK1, ITGB5, MATCAP2, CEP170B, TPPP3, CTNND1, ADGRA2, ERP29, COLEC11, DUSP1, RAP1A, SELENOW, AP3S1, TRAPPC4, PALLD, BCAM, RPL30, PDGFRL, PMM1, SERTM1, PITPNA, COX6B2, DIMT1, RARRES1, GNE, PPP1R18, PSMB8, LAMA4, ECM1, NIN, TUBA1C, ARPC2, MFAP4, ARPC3, COL4A1, ORC4, PCK1, MICALL1, RPL18A, GNB1, POLR1D, CAMK2G, CHD4, TNIK, CTSZ, LY6E, RPL35, ITGA11, MAFF, PIM3, C1QTNF6, DYNLL1, RPS8, MXRA8, DMD, RSPRY1, ATRAID, ARPC1A, ENDOD1, ZNF23, RIT1, COL3A1, ATOX1, HAX1, ENO1, BTF3, ATP5MK, PSMB4, NTRK3, TLN1, IL1B, SCP2, DDB1, LGALS9B, CAPN1, RER1, LMO4, TRIM35, COL4A2, SLC38A1, NDUFB2, PDGFRB, IER2, GALNT15, UBE2D3, PDK4, SELENOF, CACYBP, SLC30A4, NAGK, EIF4E2, GIT1, TXNIP, SPECC1, SH3GLB1, TECR, GPBP1, MEF2A, SYAP1, SLC25A3, PCDH7, UBE2S, PRSS23, HSPA8, CTSK, CCT2, OSR1, RFC4, COX6A1, SSBP4, HMOX2, SERPINB6, RPL17, SLC6A8, EIF4G3, RPL37A, RACK1, TNC, BORCS7, C3, GLS, HIGD1A, EPRS1, SERPINA3, ANPEP, MAP1LC3A, RASD1, CDKN1A, TRIM28, TMEM50B, CCM2, BCAR3, RPL24, NAMPT, CLK1, PGM5, MAP2K7, ISYNA1, CXCL12, CEP57, PPFIBP1, DNAJB4, GIPC2, PRNP, AKIRIN2, TBX2, ALKBH7, SNCG, MYLK, LIMS1, ASPH, TMEM100, EIF4A1, PHF11, PDZRN4, BAMBI, MEOX2, CFL1, TTC3, CCDC80, PKDCC, NUDT21, SLC39A10, AMFR, PIR, PDE3A, WWP2, SCUBE3, LEPR, EIF4A2, PNLDC1, CERCAM, HP, RGS7BP, FIBIN, CAPZA1, HSF2, AGTR1, RAPH1, GCAT, MUSTN1, AOC3, DBI, DAXX, RSPO3, ARL4A, PTP4A2, LASP1, OTUD7B, EIF4G2, NUCB1, EDNRA, FKBP9, USP53, UCHL1, MYLIP, ADAMTS8, RBIS, RPS25, SH3D19, EFEMP2, SSR4, POLE4, NCAM1, SOX9, CD248, ASAP2, PTPRS, DRAM2, THBD, BAX, TMEM106B, PIK3R1, SRPX, CDKN2C, TADA2A, DKK3, SLC6A6, ANLN, SRPX2, DPM3, LTBP2, MPG, RAB6B, FAABTP, ILF2, SMS, NAALAD2, BMP1, MXI1, CBX3, ASCC2, ZBTB16, PSMD8, TOR1AIP2, SLCO3A1, RRAGA, SLC35F6, NPNT, VCAM1, GRIP2, CCDC107, SPRY1, SYTL2, NRN1, NRP1, S1PR3, LDHB, SCX, CTTNBP2NL, JUN, FKBP5, PPIL2, RLF, VLDLR, CLIC1, LOXL3, RPL18, TSPYL1, HNRNPA0, BTG2, DYNLL2, COL5A1, TRPV2, KCNH2, RPS3, IL34, DPYSL3, ETFB, ID1, SYT15, MDH2, HERPUD1, DNPEP, SOX4, CD151, SAMHD1, HEYL, TSC22D3, PHACTR1, ATP5PF, PROCR, CPT1A, SYS1, FBLN1, FOS, EHD1, TP53INP1, MAP7D1, FKBP10, TAOK2, KMT2C, DCAF12, CP, HYPK, ARL2BP, BAIAP2, LITAF, TSR2, PHLDA1, CCNL1, FAR1, RPL39, LEMD2, EMC2, GPSM3, HBB, LEPROT, GPX7, CD109, FZD1, IFIT1B, ASPN, FBLN2, SERINC1, FLRT2, SSU72, FAM13C, ACTN4, BICC1, SPP1, RCN1, SPEG, DEGS1, LCN2, RHOQ, PHPT1, FLNC, LAMC1, ALDH2, CDO1, EPS8, ELOF1, TSGA10, SPTBN1, NDUFA2, ZYX, PLEKHO1, ATP5F1B, NTN4, SPSB1, METTL1, LARP4B, CTXN1, CAPG, PPP1R14B, MYO18A, RPL21, PCOLCE2, XPA, RASSF1, POLR2J, UBE2C, TRAPPC6B, CDS2, MEDAG, DCTN3, SIDT2, S100A4, ERRFI1, CAP2, VMP1, MTUS2, DENND5A, BRD7, BCL7C, XAF1, SORL1, LTBP4, GRB14, OS9, HNRNPH1, PAFAH1B2, DSE, SON, CTNNBL1, RGS2, SFXN3, UGCG, OCIAD1, ACTN1, TMBIM1, IL11RA, EIF5A, S100A10, GSTO1, LOX, MRPL50, ETFA, PPP1R15A, CRYAB, TUBA1A, SAT1, COL4A3, VOPP1, NDUFB3, ITGA8, SRP14, SCD, BLTP3B, UQCR11, SERPINH1, APP, SFRP1, KCMF1, UNC119B, YBX1, DAAM1, GALNT2, SFRP4, SLFN5, BCAS3, C6orf47, C1orf198, NFIX, TTC33, OGN, DUSP6, TMOD3, TUBA1B, FAU, TAF10, NCKAP1, DDX5, CSTB, PTOV1, POLR3A, COL6A1, PLXNB2, THOC2, ZCCHC24, RPL31, GAB2, PCYOX1, GPRC5B, PLCB4, PHLDB2, ANXA11, MYADM, RPL6, LXN, UQCR10, DCLK1, INMT, KCNK3, RPL36AL, TEAD1, SERPINB8, SCARF2, MICAL2, COXFA4L2, RNASE4, THRA, RECK, NOP53, SDC4, TMX4, PPP1R12A, NOL12, PON3, FGFR1, SERPING1, COL4A4, FUCA1, CRISPLD1, OAF, TRNT1, CHMP4C, NDUFA3, FST, CNIH1, C1R, KGD4, SLC66A3, EBF2, CHPF2, SMIM1, VAT1, NR1H3, CYTL1, CACNB3, ARID5A, ITIH2, SERPINE1, PABPC1, NDUFS6, TNFRSF1A, IGFBP7, SH3BGRL3, ADGRF5, PNISR, THSD4, IER5L, TGFB2, ZNF560, CRK, NTRK2, SEM1, ARF6, LAMB1, MID1, FXYD6, ANGPTL4, EEF1B2, SPA17, IRF2BP2, NAV1, SCARA3, TUBB4B, SNTG2, RAB34, ACTA2, IFNAR2, APBB2, CTNNA1, PLA2R1, NR4A2, ANKH, COL6A3, SDC2, RPL28, PLOD2, STAT3, UPB1, ERH, HNRNPA2B1, SGTA, GREM2, XDH, DUSP10, COL12A1, NDUFC1, PDE4DIP, RCAN1, CELF2, DDX17, APOD, SPARC, ZDHHC20, KLF2, UBE2R2, IGF2R, IFT80, B3GALT1, PODN, BIK, TM2D1, IGFBP2, SYNPO, TNFRSF12A, RBMS2, PLEC, C1S, ARHGAP42, NTF3, CENPA, CCN2, MAP3K1, CLMB, SHC1, SPATS2L, IFI16, AKR1B10, PALS2, LRRC8A, RDX, SULF1, ETS2, KLF6, LUM, CREB3L1, PDZD11, ACADS, PTEN, HTRA3, CSDC2, PCOLCE, ABCG2, C1QTNF7, COBLL1, IFT43, CTDSPL, UBC, KIT, FBLN5, PNPLA2, PICALM, RRAD, ATP6V0C, CARHSP1, TMA7, AHNAK2, DBP, ZEB2, SPCS1, CTSD, MRC2, HEBP1, COX17, POLA1, PTPRB, CDKAL1, SMOC1, TMEM141, MYOM1, C2, PARP3, TMEM47, EDN1, ARHGDIB, ADK, ENPP5, PALM, RPL35A, ATP6V0E1, ZNF292, CS, CLASP1, RCAN2, NAA38, TM9SF4, P2RY6, PEG3, SLC39A1, EMP3, TES, WSCD2, FILIP1, KDSR, GM2A, SMAP1, ZNF704, CAVIN1, ATP1B1, DOK1, RPL27A, CCDC42, OR51E1, EGR1, REXO2, MYOZ2, ESYT1, CPXM2, PTPRN, RBM26, EEIG2, SCN7A, RPS12, TUBB2A, SRXN1, FAM174B, EEF2K, EIF1AX, SRA1, CMTM4, TXNDC17, RBFOX2, QSOX1, GCNT2, RMND1, NDRG2, SEC63, TTC9, ABTB1, TMEM38A, PKD2, LIMCH1, ALCAM, TSHZ2, FSTL1, THRSP, TOMM7, LRG1, MGRN1, MICOS10, ARF5, CD44, LRRK1, IGFBP6, MGST3, ST13, SNRPD2, MMP14, ASB2, ATXN10, FAM168A, ALDH1A1, SHB, RAB11A, RPS27L, MGST1, IER3, SMC4, RASA4, G0S2, MRPL14, TCAP, BICD2, MMD, CDC42EP4, SIX5, BIRC6, DAP, FOSL2, LSP1, TIMP3, MTX2, MBNL1, EIF5B, EXTL3, HLA-E, DPEP1, ARRDC3, KCNAB1, OTUD1, TAGLN2, TUBB6, CCDC12, SP140, SLC43A3, EHD2, BRK1, RPL26, COL1A2, TRAK2, ANXA5, SGCD, PRDX6, ARHGAP29, AGBL3, NEXN, VTI1B, GPSM2, DRAM1, SLC11A1, CMPK1, EMP1, YAP1, ANXA4, NREP, RPL27, RNASEH2C, KRAS, UBE2I, MAN1A2, LPL, NDUFB7, ANXA7, TANC1, ABCA1, CD36, C5orf15, FHL2, MICAL1, SMPD3, SLC22A1, P2RX4, WTIP, ANAPC5, NFATC4, THY1, SAP18, FLT1, VMAC, CREBL2, VTN, RPL10, TMEM9B, RAC1, SDC3, CPNE2, NDEL1, NDUFA7, CTSO, SLC41A1, DDIT4, NDUFA13, PDLIM4, GLUL, MAN2A1, TOMM6, CAVIN3, ROCK1, TXN, ADSL, VCL, RTN4, FAM81A, ITGA5, SMOC2, CBR1, SAV1, SCARB2, HTATIP2, IRAK2, MMP2, DCN, FADS3, POP7, TMEM119, STRBP, COPS9, AOPEP, KCNQ4, CFAP210, MDK, TFB2M, SRI, ADSS1, DAPK1, TACC2, RPL12, JAK1, RNF152, H1-0, TXNRD1, PARVA, ZZEF1, MGAT4A, GPX1, KATNA1, ADCY5, RPL13, SELENOK, RPS16, RHOBTB1, FBXO30, SLC24A3, BCAR1, CDH13, COX4I2, RAP1B, ARL5A, EEF1A1, CRIPT, HLA-A, COPZ1, FABP4, TCF4, RPS2, ID3, SECISBP2L, SATB1, C12orf57, STRN4, IFRD1, CCN3, NNMT, PRDX5, EIF3E, PMEPA1, FCF1, MGP, GPX3, SHISA5, SYNM, NPC2, DYRK1A, DPM2, JOSD2, TNFAIP2, UBA2, SOD3, RHOC, KANK1, GNA13, LAMTOR5, REX1BD, RNF145, REM1, CASP4, BCHE, ITIH4, MYL9, TMEM50A, PLS3, CCN1, FRZB, SEMA6D, ACE, MCAM, AVPI1, DAPK2, ZFP36L1, HEG1, LMCD1, SDF4, COL15A1, TMEM229B, WWP1, COL16A1, KIF1B, LGALS3, DNAJC30, PRRX1, FGF2, AEBP1, NOTCH3, ANKRD1, MRGPRF, CKS2, HSPA4L, RSRC1, MAP4K4, KMT5A, RPL22, FKBP1A, DAB2IP, DPT, BMP4, GSN, SVIP, FHL1, SDF2, VWC2, INPP4B, RBMS1, B2M, NENF, SUSD5, NME2, FLNA, NFAT5, ADAP2, RPL5, AUTS2, GJA4, RPS23, ITGA4, PRRX2, EPHX2, RPS21, PDLIM5, MYLK4, RASL11A, EIF2A, RPS6, KCNIP4, ID2, MYH10, ITGBL1, TMBIM4, ITM2C, BNIP3, RUNX1, COX8A, ERG, PAK3, SMARCD3, TMEM120A, CTSH, LHFPL6, COL19A1, PAM, COL5A2, RAB10, MAFK, SPARCL1, BGN, GRK5, CCSER2, CCDC3, CHFR, MYH11, OSBPL9, FN1, RNF11, CIDEC, HK2, GABARAPL1, CCL11, OLFM1, C1QTNF2, CRLF2, MMP3, VSTM2B, TUBB, MMADHC, TENT5C, ATP1A2, ARL8A, MRPL42, NFKBIA, RPS4Y1, LRRC32, UBE2B, TUB, ATP5MC1, SMC6, PFDN5, GRINA, SQSTM1, FASN, FZD4, TIMP2, AXL, CD302, MSRB1, FBRS, TIMP1, RSRP1, TMEM258, GYG1, TXNDC9, PPIL3, FMC1, UBE2G2, EIF5, TSPAN31, RPS24, TMEM176A, SIN3B, COMP, ATF5, RPS15A, MYH9, KIF3A, YWHAE, RPS26, RNASEK, ATP6V1D, B4GALT1, RPS17, ARHGAP21, PTPRZ1, C11orf96, AGPAT4, RAMP1, CCNI, CLTB, HSPB7, WFDC1, CTSV, UNC5C, DDX3X, HSPA5, CORO6, JPH2, PDLIM2, GSTM5, POR, METTL5, ACOT9, IGFBP4, CACNA1C, PCSK5, RABGGTB, MTMR2, NFKBIZ, TLE5, NUTF2, KCNMB1, GPX8, SERPINF1, UTP14A, DDAH2, MAN2B2, MFGE8, FMO3, REEP3, IFITM3, ANXA1, GABARAPL2, STK39, MAP1B, FTL, PLEKHG2, RORA, CGNL1, GABARAP, S100A6, PRKCA, CYP1B1, PLEKHJ1, KCNC4, NHS, CCL19, SEH1L, SNAPC5, CD34, TSPYL2, GEMIN7, TM4SF1, CRIM1, S100A16, SH3BGRL, MND1, FOSB, MAP1LC3B, FKBP2, SORBS2, CYGB, PPP1R14C, ANXA6, SLC38A2, RPL4, TPT1, NRIP2, TNS3, SMIM5, DPH3, IFIT3, CFD, TRIM8, DSTN, ZFP36, ANO6, BHLHE40, EIF4EBP1, GXYLT2, CARS2, RNF149, JUNB, SAG, MRPS6, MRPS15, UHRF2, JAM3, PDLIM7, RNASEH2A, PLAC8, NR4A1, ESYT2, RPS10, MTMR11, PHLDA3, SGMS2, RPL23, PPP1R14A, TGFB1, THBS1, NID1, IKZF5, CTNNA3, NR2F6, FKBP15, CDC42EP3, ACAA2, HOXC8, F2R, PLD3, GNG11, DTX4, SUCLG2, COL6A2, UFM1, LIMA1, FABP5, GNAS, MPRIP, WASF2, CHD6, PSAP, PPT1, FGL2, EIF6, THBS2, BOK, PI16, SPTY2D1, SDC1, BTBD3, ITPR1, LRRC17, MEF2C, GAS1, RAB5C, COL5A3, COXFA4, NDUFAF8, FBN1, ISG15, CRISPLD2, HIGD1B, PSIP1, WBP1L, STK38L, MTHFD2, ACTN2, RPS14, TMEM176B, TCN2, SCN1B, PPP1CB, LRRC58, LOXL2, LAYN, ATP5MF, RASSF3, NUPR1, YPEL2, CYP4B1, RPL14, GUCY1B1, ELN, RPL38, AMMECR1, KANK2, PARM1, RPS7, SMTN, USP22, RPS29, FMOD, PDHA1, TSPAN4, BDNF, ETF1, CFLAR, XPR1, RPS13, MAP3K20, LRP1, TSPO, ATXN1, SEL1L3, COX4I1, RPL8, CCL21, EFHD2, NME1, CLTA, HTRA1, MLEC, LSM6, GSKIP, CEMIP, MSN, PDCD6, BCL2L1, CRIP1, ZFP36L2, CAT, SELENOP, CTHRC1, KAZALD1, ANXA2, CASQ1, CA3, TPM3, HSPB1, UQCRB, C1QB, GGH, SPINT2, STEAP4, GADD45G, CDH2, NDUFA5, C1D, CARD19, CSGALNACT2, AGGF1, TCF15, LYZ, PDGFA, NDUFS4, LRP5, LOXL1, TESC, SERPINE2, FXYD5, LAMP2, CYP2E1, NDE1, FSTL3, FBLIM1, JTB, ATP5MJ, SETD7, PCP4, MFAP5, RPSA, ENG, DCTN4, KIAA0040, LEFTY1, RPS15, ADAM9, KLF9, CDH11, SFXN1, TUBGCP3, AMPD3, CTNNBIP1, SFRP2, PDE1A, MORF4L2, PLAT, CLDN3, HSPH1, NDNF, PERP, RHOJ, COL1A1, STMN1, CXCL3, RPL7A, WWTR1, CPE, SEMA5A, ISLR, RFTN1, RPL19, RPL9, ANKS1A, ACTG1, HCFC1R1, SPOP, ABHD2, IGF1, LMAN2, OMA1, CX3CL1, RBPMS, RPL15, ZNF442, COL8A1, PBXIP1, MAN2B1, SLC8A1, AKR1A1, FBXO31, ANGPT2, LTBP3, RPS20, TULP4, MYL6, EPAS1, FRYL, NPY1R, MAPK1, CD81, KLF10, WIPI2, BBLN, DYSF, GASK1B, CRLF1, MFSD8, KLF13, BMP3, PLIN4, FOXS1, TP53INP2, CEBPG, RCN2, METTL24, NUDT18, GJA1, TGM2, CCND1, LGALS3BP, PHC2, RNF10, ART3, OXCT1, KLHL26, ABTB2, ASTN2, RPLP2, RBM39, AMN1, AIDA, SLC22A3, ACOT7, TRMT112, CST3, IL3RA, TMEM109, NAV2, NUDT4, SAMD4A, DUT, CLEC11A, PTPN11, SLC7A2, TCEA3, CFH, ZHX3, LAMB2, FCGRT, POLR1C, WAC, TEX2, VASN, RPS11, SOST, MTPN, SRP9, RPS5, CDK9, CSRP1, LRRFIP1, CPED1, HM13, PLEKHO2, OAT, SLCO2A1, IL13RA1, PON2, SYNE1, CPXM1, RPL7, UCP2, SLMAP, PGF, APLP1, ITIH5, TNFRSF11B, ESAM, FEZ1, GSDMD, TAF13, ADAMTS2, TRIM2, UBXN1, LIMS2, ECH1, DCUN1D5, PPIC, ATP5PD, TNS1, RPL37, RHOB, CRTC3, POSTN, RNH1, TMEFF2, MAST2, ACTB, TMEM97, SPTAN1, GLIPR1, CYB561, ITGA9, CLCN4, IDH2, JUP, OPTC, ARAP2, ELF1, ITPRIPL2, LMAN1, PREX2, NDUFA6, MYL12B, EPHX1, NDUFB10
Column: 41467_2021_27874_MOESM3_ESM.xls-Pathway_analysis-Unnamed_1
Caption: of healthy and angiotensin II (Ang II)-induced aneurysmal abdominal aortas by single-cell RNA-sequencing (Fig. **1**)  Supplementary Data 1

Paper: PMC8791986
